Source: Rummagene, which extracts columns of genes from supplementary tables. Genes are given as human symbols even where the study used another organism, and not in the table's order.

Genes (5): MTHFR, AGT, CYP11B2, AGTR1, PON1
Column: v1.xml-Table_1-gene

Genes (8): EVL, COL4A2, PMF1, VCAN, PLEKHG1, ALDH2, TRIM47, TRIM65
Column: v1.xml-Table_2-gene

Paper: PMC8336687
